Gene lists read by software from the paper's tables and supplementary files (Rummagene). Names were converted to human gene symbols, whatever the organism studied; row order is not kept.

Genes (42): GREM2 BBS1 FGFR2 ADAMTS2 CEP152 GJA1 CCBE1 B3GLCT EDA DCAF17 EDAR BBS4 ATR BLM ATP6V1B2 FLNA EDARADD FAM20A FOXC1 CTNND1 FLNB COL17A1 CREB3L1 FGFR1 ANKRD11 BMP4 FGF10 EVC2 BCOR EVC CTSK CDH3 FGFR3 CLDN1 BMP2 DSP CKAP2L FGF3 FGD1 GLI2 EIF4A3 AXIN2
Column: mmc1.pdf-0-Gene

Genes (42): POLR1C POLR3B NAA10 RAB23 IRX5 PITX2 LRP6 RBM28 NFKBIA PRKAR1A MSX1 LAMA3 PTHLH HNRNPK KDM6A GRHL3 KMT2D OPN3 KCNJ2 IL11RA NECTIN1 KCTD1 GRHL2 KREMEN1 IRF6 LAMC2 NSD1 PIK3R1 IFT122 LTBP3 PORCN LAMB3 PTH1R ITGB4 PAX9 PTCH1 POLR3A IKBKG MESD KRT17 OFD1 POLR3GL
Column: mmc1.pdf-1-Gene

Genes (17): TRAF6 SLC13A5 WNT10B RECQL4 TFAP2B SATB2 SH3BP2 UBR1 TP63 RPS6KA3 TRIM37 SMOC2 SLC39A13 TBX3 RIPK4 TSPEAR WNT10A
Column: mmc1.pdf-2-Gene

Paper: PMC11437305
